Gene lists read by software from the paper's tables and supplementary files (Rummagene). Names were converted to human gene symbols, whatever the organism studied; row order is not kept.

Genes (12): PCDHGA1, TAF7, PCDHGA5, ARHGAP26, PCDHGA4, PCDHGA6, PCDHGB1, PCDHGC3, PCDH1, PCDHGB6, PCDHGA3, PCDHGB2
Column: main.nxml--Gene_name
Caption: in a strong linkage disequilibrium (LD) with each other and located on chromosome 5q31.3 (**Table 1**)  List of the identified variations co-segregated with dyslexia with SNP consequencesTAF7PCDHGA1PCDHGA3PCDHGB1PCDHGA4PCDHGB2PCDHGA5PCDHGA6PCDHGB6PCDHGC3PCDH1Intergenic b/w MRPL11P2 and NDF1P1ARHGAP26

Paper: PMC5835549
